Paper: PMC6284472
Gene lists read by software from the paper's tables and supplementary files (Rummagene). Names were converted to human gene symbols, whatever the organism studied; row order is not kept.

Column: fendo-09-00724.nxml--Sirtuins
Caption: As a major inhibitor of the insulin receptor, protein tyrosine phosphatase **1**  Summary of sirtuin functions in diabetes developmentSIRT1SIRT2SIRT3SIRT4SIRT5SIRT6SIRT7
Genes (7): SIRT1, SIRT2, SIRT3, SIRT4, SIRT5, SIRT6, SIRT7
